Gene lists read by software from the paper's tables and supplementary files (Rummagene). Names were converted to human gene symbols, whatever the organism studied; row order is not kept.

Genes (116): ABI3BP, ACAN, ACSL1, ACTMAP, ACTR3, ADAM23, ADGRF5, AEBP1, APBA1, ARFGAP3, ATP6V0A2, BCAR3, BDH1, C4orf50, CAMK2B, CARMIL1, CAT, CCT6A, CETP, CFAP46, COG5, COL6A2, CST9L, DCAF11, DCC, DCHS2, DEFB114, DENND2A, DHRS7, DIP2C, DLG1, DLGAP1, DNAAF5, DNAH17, DTX1, ENTREP2, ERICH1, FHIT, FILIP1, FNIP2, GALNT9, GLB1L, GNB1, GRK5, GSTM1, HLA-C, HLX, HNRNPLL, HOXA5, IFT43, IGF1R, IGF2BP2, IKZF5, IMMP2L, INPP5A, INPP5B, ITPR2, KIF26A, KLF5, KLRC1, KRT6B, LGALS7, LGALS8, LHX6, LIF, LPCAT1, LSM1, MRGPRX2, MSRA, MYO1D, NAP1L1, NDUFA10, NDUFB1, OR12D3, OR2AG1, PACSIN2, PAPSS1, PCMTD1, PELI2, PHLDB2, PIGG, PLA2G6, PRDM15, PSMD5, PTER, PTPRN2, PTTG1, QTGAL, RAD51B, RASSF2, RBMS1, RETN, ROR1, RREB1, RWDD3, SCFD2, SEMA6A, SGIP1, SHANK2, SLC12A8, SLC35E2B, SLC45A4, SRSF9, TGFBR3, THSD4, TMCC3, TMEM132B, TMEM68, TMEM9, TOP3A, WDR70, WWTR1, ZBTB46, ZNF135, ZNF365, ZZEF1
Column: 13148_2022_1398_MOESM2_ESM.xlsx-Table_S4a-Unnamed_1
Caption: of < 0.05 (FDR-adjusted p-value) and a mean methylation difference (MMD) cut-off of > 0.**2**  Additional file 2. Supplementary Table S4

Genes (41): ACTMAP, ATP9A, CACNG3, CAMK2B, CETP, CFAP46, CHLSN, CLEC4C, DENND2A, DLGAP1, DTNA, ELFN1, EPS8L2, GLB1L, HLA-B, HLA-DPA1, HYDIN, IFT43, INPP5B, KLF5, LMX1B, MKS1, MSRA, OSBPL5, OSGIN1, PAPSS1, PCSK6, PSMD5, PTPRN2, PTTG1, RASSF2, RBMS1, RETN, RPH3AL, SEMA5B, SHANK2, SLC12A8, SORCS2, SSMEM1, WDR27, ZNF135
Column: 13148_2022_1398_MOESM2_ESM.xlsx-Table_S4b-Unnamed_1
Caption: of < 0.05 (FDR-adjusted p-value) and a mean methylation difference (MMD) cut-off of > 0.**2**  Additional file 2. Supplementary Table S4

Paper: PMC9748378
